Gene lists read by software from the paper's tables and supplementary files (Rummagene). Names were converted to human gene symbols, whatever the organism studied; row order is not kept.

Genes (8): FOXA2, FOXD1, GATA2, HNF1A, HNF1B, HNF4A, HNF4G, KLF4
Column: Supplemental_Material.pdf-3-Transcription

Paper: PMC11529870
